Gene lists read by software from the paper's tables and supplementary files (Rummagene). Names were converted to human gene symbols, whatever the organism studied; row order is not kept.

Genes (11): ACO2, CS, G6PD, GPI, GYS1, HK2, IDH2, LDHA, MDH2, PDHB, PFKL
Column: ijo-53-03-1055.nxml--Primer_name
Caption: final extending step at 68°C for 1 min. The primer sequences are listed in **Table I**  Primer sequencesHK2ForwardReverseGPIPFKLG6PDPDHBLDHACSACO2IDH2MDH2GYSHIF-1αβ-actin

Paper: PMC6065457
